Source: Rummagene, which extracts columns of genes from supplementary tables. Genes are given as human symbols even where the study used another organism, and not in the table's order.

Genes (98): ADAMTS6 ADARB2 AKAP6 APBA2 ATP8A1 BOC CARMIL1 CBFA2T2 CCND2 CCSER2 COL25A1 CRYBG3 CTNND2 DACH1 DCC DPY19L3 EEF1A1 FOXP2 GAB1 GLI2 GPC6 GSE1 KCNB2 LAMA2 MGAT4C MYO16 NDST3 NEO1 NKAIN3 NTN1 PDE1C PLCH1 PPP2R2C PTPRK ROBO2 ROR1 RPL10A RPL11 RPL12 RPL13 RPL13A RPL17 RPL18A RPL19 RPL22 RPL23 RPL23A RPL24 RPL26 RPL28 RPL31 RPL32 RPL35 RPL36 RPL36A RPL37 RPL37A RPL38 RPL39 RPL4 RPL41 RPL6 RPL7 RPLP2 RPS11 RPS12 RPS14 RPS15 RPS17 RPS18 RPS19 RPS2 RPS20 RPS21 RPS23 RPS24 RPS25 RPS27 RPS27A RPS3 RPS4X RPS6 RPS8 RPS9 SEMA6D SETBP1 SEZ6L SGCD SPNS2 TFDP2 TPT1 TTC28 UBA52 UNC5C ZBTB20 ZEB1 ZNF536 ZNF704
Column: media-6.xlsx-granule_cell_stage_T1-gene_name
Caption: 5 transcriptional stages of granule cells expressed partially overlapping sets of genes (Fig. 2A, **Table S5**)

Genes (96): ACTG1 AFAP1 AKAP6 APP ATP8A1 AUTS2 CACNA2D1 CARMIL1 CBFA2T2 CCSER2 CD24 CELF2 CLSTN2 CNTNAP5 CTNND2 CYYR1 DACH1 DPY19L3 EBF1 EBF3 ELAVL2 ENOX1 EPB41L4A ERBB4 EYS FBXL7 FNBP1L FOXP2 FRMD4A FSTL4 GAP43 GPC6 GRIA2 IGFBPL1 KCNQ3 KLF12 LHX1 LRRC7 MAML3 MAP1B MARCKS MGAT4C MSI2 MYO16 NDST4 NEO1 NFIA NFIB NHLH1 NKAIN3 NRG1 PAX6 PBX3 PCBP3 PDE1C PHF20L1 PLPPR1 PTMA PTPRD PTPRK PTPRS RASGEF1B ROBO2 RPL10 RPL28 RPL37A RPLP2 RPS11 RPS20 RPS24 RPS27 RYR3 SCARB2 SEMA6A SEMA6D SETBP1 SEZ6L SOX11 SOX4 STMN1 STMN2 TCF4 THSD7A TMSB10 TMSB4X TOX3 TSPAN18 TUBA1A TUBB TUBB2B TUBB3 UNC5C ZBTB20 ZEB1 ZNF536 ZNF704
Column: media-6.xlsx-granule_cell_stage_T2-gene_name
Caption: 5 transcriptional stages of granule cells expressed partially overlapping sets of genes (Fig. 2A, **Table S5**)

Genes (96): ACTG1 ADAM23 ADAMTSL3 APC APP AUTS2 BICD1 CACNA2D1 CARMIL1 CCSER1 CELF2 CEP112 CHD7 CHRM3 CLSTN2 CNTN5 CNTNAP2 DACH1 DCX DSCAM DSCAML1 EBF1 EDIL3 EFNA5 EGFR ENOX1 EPB41L4A ERBB4 EYS FNBP1L FOXP2 FRMD4A FRMD4B GABRA2 GPC6 GRIA2 GRIN2B HS3ST4 KCNB2 KCNQ3 KIF1B KLF12 LDLRAD4 LRFN5 LRRC7 LSAMP MAML3 MAP2 MARCKS MGAT4C MTSS1 MYO16 NAV3 NDST4 NEDD4L NELL2 NEO1 NFIB NKAIN3 NRG1 PAX6 PCDH11X PDE1C PDE4D PELI2 PHF20L1 PLCG2 PLPPR1 PRDM8 PRKCA PRKCB PTPRK PTPRS ROBO2 SEMA3C SEMA6A SEMA6D SEZ6L SH3GL2 SOX11 SOX4 SSTR2 TAFA5 TCF4 THSD7A TMSB10 TMSB4X TUBA1A TUBB TUBB2B TUBB3 UNC5C ZBTB20 ZFPM2 ZNF536 ZNF804A
Column: media-6.xlsx-granule_cell_stage_T3-gene_name
Caption: 5 transcriptional stages of granule cells expressed partially overlapping sets of genes (Fig. 2A, **Table S5**)

Genes (99): ADAMTSL3 ADGRL3 AFF3 ARPP21 AUTS2 CACNA2D1 CADPS CCSER1 CELF2 CEP112 CHD7 CHRM3 CHST9 CLSTN2 CNTN5 CNTN6 CNTNAP2 CNTNAP5 CSMD3 CTNNA2 DACH1 DLG2 DOK6 DSCAM DSCAML1 EBF1 EDIL3 EFNA5 EPB41L4A EPS8 ERBB4 ESRRG EYS FMNL2 FRMPD4 GABRA2 GALNTL6 GPC6 GRIA2 GRIN2B HIVEP3 HS3ST4 KCNB2 KCNC2 KCNH7 KCNIP4 KLHL29 LRRC4C LRRC7 LRRTM3 MLLT3 MTSS1 MTUS2 NAV3 NBEA NCAM2 NECTIN3 NELL2 NFIB NLGN1 NRG1 NRG3 NTM NTRK3 PAM PARP8 PCDH11X PCDH15 PCDH7 PCDH9 PDE1C PDE4D PELI2 PLEKHA5 PRKCA PRKCB PTPRK RELN ROBO1 ROBO2 SEMA3C SEMA6A SEMA6D SEZ6L SHROOM3 SIPA1L2 SLC44A5 TAFA5 TENM2 THSD7A TMEFF2 TMEM117 TMTC2 TNIK UNC5C ZFPM2 ZNF521 ZNF804A ZNF804B
Column: media-6.xlsx-granule_cell_stage_T4-gene_name
Caption: 5 transcriptional stages of granule cells expressed partially overlapping sets of genes (Fig. 2A, **Table S5**)

Genes (93): ABLIM1 ADAM22 ARFGEF3 ARPP21 ATP8A2 CA10 CACNA1A CADM1 CADM2 CADPS2 CALM1 CALN1 CAMK4 CBLB CBLN1 CDH18 CDH7 CHGB CNKSR2 DLGAP1 DNM3 EPB41 ERC1 ETV1 FAT2 FGF12 FGF14 FOXN3 FSTL5 GABRB2 GALNT13 GPR158 GRIK2 GRIN2A GRM1 GRM4 JMJD1C KCND2 KCNH1 KCNIP4 KCNJ3 KCNK1 KDM4C LHFPL6 MCTP1 MEGF11 MICAL2 MTCL1 NEBL NEGR1 NKAIN2 NRXN1 NRXN3 OPCML OXR1 PCLO PDE10A PDE1A PKIB PLCB4 PPP3CA PTPRR RABGAP1L RALYL RBFOX1 RBFOX3 RELN RIMS1 RIMS2 RIT2 RTN1 RUNX1T1 RYR2 SCN2A SLC35F4 SLIT3 SNAP25 SNCA SPOCK1 SRGAP2 STXBP5L SYNE1 SYNPR SYT1 SYT4 TENM1 TIAM1 TLL1 TRPM3 UNC13C VSNL1 ZNF385B ZNF385D
Column: media-6.xlsx-granule_cell_stage_T5-gene_name
Caption: 5 transcriptional stages of granule cells expressed partially overlapping sets of genes (Fig. 2A, **Table S5**)

Genes (93): ADARB1 ADCY2 AFDN AGBL4 AMPH BLTP1 CACNA1E CBLB CDH4 CELF4 CHL1 CNKSR2 CSRP2 DACH1 DGKB DLGAP2 DNER DSCAML1 DYNC1I1 ENOX1 EOMES EPHA3 EPS8 EYA2 FHOD3 FRMD5 FSTL4 GPHN GRIA2 GRM8 GSG1L GULP1 HDAC9 INPP4B KCNMA1 KHDRBS2 KHDRBS3 KIRREL3 KLHL13 LAMB1 LINGO2 LMX1A LRP8 LRRN1 LRRTM4 MID1 MPP3 NBEA NDST4 NEGR1 NELL1 NWD2 PDE1C PDS5B PEX5L PHACTR2 PPP1R14C PSD3 PTPRM PTPRO PTPRS RASSF8 RERG RGS6 RGS7 RIPOR2 RPH3A RSPO2 SAMD3 SCG2 SEMA6D SHISA9 SLC16A7 SLC24A2 SLC8A1 SPOCK3 ST6GAL2 STOX2 STXBP5L SULF1 SYN3 TAFA2 TANC2 TIAM1 TMEM108 TMEM237 TRPC3 TRPM3 UNC5D VWC2 ZFHX4 ZNF385D ZNF536
Column: media-6.xlsx-unipolar_brush_cell-gene_name
Caption: 5 transcriptional stages of granule cells expressed partially overlapping sets of genes (Fig. 2A, **Table S5**)

Genes (92): ADARB2 AFDN AFF3 APP ARL15 AUTS2 CACNA2D3 CCDC88A CHL1 CLSTN2 CRACD CSMD1 CTBP2 DCLK1 DNER DPP6 DSCAML1 EML5 EML6 ERC2 FGF13 FMNL2 FNBP1L FRMD4A GAD1 GRIA3 GRIA4 GRIN2B GRIP1 GRK3 HS6ST3 KCNH8 KIT KLF12 LSAMP MAGI1 MAP2 MEGF10 MGAT4C MLLT3 MYO16 MYT1L NALF1 NAV1 NEDD4L NFIA NFIB NNAT NPAS3 NRXN3 NTN1 NXPH1 PBX1 PBX3 PHACTR1 PLCG2 PLPPR4 PPM1L PTMA PTN PTPRS PTPRZ1 QKI RORA RPL37A RPS27 SDK1 SGCD SH3GL2 SIPA1L3 SLC24A2 SLC24A3 SLC35F1 SLC8A1 SNCAIP SORCS3 SOX11 SOX4 ST6GAL2 SYN3 TCF4 TFAP2B TMEM108 TTC28 UNC5C UTRN VAV3 VCAN XKR4 ZFPM2 ZNF423 ZNF536
Column: media-6.xlsx-immature_interneuron-gene_name
Caption: 5 transcriptional stages of granule cells expressed partially overlapping sets of genes (Fig. 2A, **Table S5**)

Genes (96): ABTB3 ADAM12 ADARB2 ADGRL3 AGBL4 AMPH ARHGAP32 ASIC2 ATP1B1 BHLHE22 CACNA1D CACNG2 CAMK2N1 CCDC88A CEP126 CNR1 CNTNAP5 CSMD1 DGKB DGKI DLGAP1 DNER ELMOD1 EML5 ESRRG FRMD3 FRMD4A FRMPD4 GABRA1 GABRG2 GAD1 GAD2 GALNTL6 GRIA3 GRID1 GRID2 GRIK3 GRIN2B GRIP1 GRK3 GRM3 HECW1 HIPK2 INPP4B IQCJ-SCHIP1 IQSEC1 KCNMA1 KIT LHFPL3 MARCHF11 MDGA2 MEGF10 MYO16 MYT1L NALF1 NBEA NOS1 NOS1AP NRXN3 NSG1 NTRK2 PHACTR2 PLCH1 PLPPR4 PPM1L PTPRK RAB31 RAB3C RBMS1 RORA SCGN SHANK2 SHISA6 SIPA1L3 SLC24A2 SLC24A3 SLC6A1 SLC8A1 SNTG1 SORCS3 SPATS2L SPOCK1 SPOCK3 ST6GAL2 SYN3 TAFA2 TBC1D4 TFAP2B TMEM108 TMEM117 UNC5C UNC5D UTRN VAV3 VCAN XKR4
Column: media-6.xlsx-molecular_layer_interneuron_1-gene_name
Caption: 5 transcriptional stages of granule cells expressed partially overlapping sets of genes (Fig. 2A, **Table S5**)

Genes (95): ABTB3 ADARB2 AGBL4 ARHGAP32 ARL4C ATP1B1 AUTS2 BHLHE22 CACNA1D CACNG2 CAMK2N1 CCDC88A CLMP CLSTN2 CNR1 CNTNAP5 CSMD1 DGKB DLGAP1 DNER DPP6 ELMOD1 EML5 EML6 ENC1 ERC2 ESRRG FRMD4A GABRA1 GABRG2 GAD1 GAD2 GALNTL6 GRIA4 GRID1 GRID2 GRIK3 GRIN2B GRK3 GRM3 HECW1 HIPK2 HS6ST3 INPP4B KCNMA1 KIT LSAMP MAN1A1 MDGA2 MEGF10 MYO16 MYT1L NALF1 NBEA NOS1AP NRXN3 NXPH1 PAK5 PAM PKP4 PLCH1 PLPPR4 PPM1L PRMT8 PTCHD4 PTPRT PTPRZ1 RASGEF1B RASSF8 RCAN2 RORA SCGN SGK1 SHANK2 SHISA6 SIAH3 SIPA1L3 SLC24A2 SLC24A3 SLC6A1 SLC8A1 SNTG1 SORCS3 SORL1 SPATS2L SYN3 TMEM108 TNR TRPC5 UNC5C UNC5D UTRN VAV3 VCAN XKR4
Column: media-6.xlsx-molecular_layer_interneuron_2-gene_name
Caption: 5 transcriptional stages of granule cells expressed partially overlapping sets of genes (Fig. 2A, **Table S5**)

Genes (89): ADCY2 ADGRA3 ALDH1A1 ANKFN1 AQP4 ARAP2 ATP13A4 ATP1A2 BMPR1B CACHD1 CDH20 CSGALNACT1 CSMD1 CST3 CTNNA3 CTNND2 DCLK1 DCLK2 DGKG DMD DTNA ENTREP1 FAT3 FBXL7 FIGN FMN2 GABRB1 GLIS3 GPM6B GRAMD2B GREB1L GRIA1 GRID2 GRIK1 HS6ST3 ITPR2 KALRN KCNMA1 KCNN3 LAMA2 LIFR LMO3 LSAMP MAPK10 MSI2 NCAM2 NCKAP5 NPAS3 NR3C2 NRG3 NTM NTRK2 PARD3 PARD3B PAX3 PCDH9 PCSK5 PDLIM5 PDZRN4 PHYHIPL PITPNC1 PPP2R2B PREX2 PRKG1 PTN PTPRT QKI RFX4 RPS6KA2 SASH1 SCD5 SGCD SLC1A2 SLC1A3 SLC35F1 SLC39A11 SMOC1 SORBS1 SOX5 SOX6 SPARCL1 ST6GALNAC3 STARD13 STK33 TJP1 TNIK TRPS1 VCAN WDR49
Column: media-6.xlsx-parenchymal_astrocyte-gene_name
Caption: 5 transcriptional stages of granule cells expressed partially overlapping sets of genes (Fig. 2A, **Table S5**)

Genes (91): ADAMTSL1 ADCY2 APC APOE AQP4 ARAP2 ATP10B ATP1A2 BMPR1B CARMIL1 CDH20 CHL1 CLU COLEC12 CTNNA3 CTNND2 DCLK1 DMD DTNA ESRRG FAT3 FGFR2 FMN2 GABRA2 GABRB1 GABRG3 GLUL GPM6A GPM6B GRIA1 GRIA4 GRID1 GRID2 GRM3 HS6ST3 ID4 ITPR2 LAMA2 LIFR LRRTM4 LSAMP MCC MSI2 NCAM2 NCKAP5 NDRG2 NHSL1 NOS1AP NPAS3 NRCAM NRG3 PARD3 PARD3B PAX3 PCDH9 PCSK5 PDLIM5 PHYHIPL PLPP3 PPP2R2B PREX1 PREX2 PRKCA PRKG1 PTN PTPRM PTPRZ1 QKI RBMS3 S100B SCD5 SCG3 SERPINE2 SFXN5 SLC1A2 SLC1A3 SLC35F1 SLC4A4 SORBS1 SOX5 SOX6 SPARCL1 SPATA6 STARD13 STK32A TNC TRPS1 TTYH1 XYLT1 ZEB2 ZFP36L1
Column: media-6.xlsx-Bergmann_glia-gene_name
Caption: 5 transcriptional stages of granule cells expressed partially overlapping sets of genes (Fig. 2A, **Table S5**)

Genes (95): ADGRL3 AGAP1 ALCAM ASAP1 ATRNL1 BCAS1 BRINP3 CASK CDH13 CDH20 CHST11 COL11A1 COL20A1 CSMD1 CSMD3 CTNNA2 DCC DISC1 DOCK1 DPP10 DPP6 DSCAM EPN2 FCHSD2 FGF12 FHIT GRIA2 GRIA3 GRID1 GRM5 GRM7 HS6ST3 KAT2B KCNMA1 KCNMB2 KHDRBS3 KIF13A LHFPL3 LRP1B LRRC4C LRRTM4 LSAMP LUZP2 MAML2 MARCHF1 MDGA2 MMP16 NAV2 NCAM2 NCKAP5 NOVA1 NPAS3 NRCAM NTNG1 NXPH1 OLIG1 OPCML PCDH15 PCDH7 PCDH9 PDE4B PDGFRA PDZD2 PID1 PPP2R2B PTN PTPRT PTPRZ1 QKI RAB31 SCD5 SCN1A SEMA5A SGCD SH3D19 SHC3 SLC35F1 SLC8A1 SNTG1 SORCS3 SOX5 SOX6 SPATA6 STK32B TAFA1 TANC2 TAOK3 TMEM132D TNR TRIO UST VCAN XYLT1 ZCCHC24 ZEB1
Column: media-6.xlsx-oligodendrocyte_progenitor-gene_name
Caption: 5 transcriptional stages of granule cells expressed partially overlapping sets of genes (Fig. 2A, **Table S5**)

Genes (94): ALCAM APBB2 ARHGAP35 ATCAY BCAN BCAS1 BMPER CAMSAP2 CNP COL11A1 CRB1 CSMD1 CTTNBP2 DCC DPP10 DSCAM DSCAML1 EPB41L2 FGF12 FIGN FRMD4A FRMD4B FRMD5 FYN GALNT13 GNB4 GPR17 GRIA2 GRID1 HIPK2 ITPR2 KAZN KHDRBS3 LHFPL3 LSAMP LUZP2 MAML2 MAP4K5 MARCHF1 MDGA2 MMP16 MPZL1 NCKAP5 NFASC NPAS3 OPCML OPHN1 PARD3B PCDH15 PCDH7 PDE4B PHYHIPL PID1 PKP4 PLCB1 PLP1 PLPPR1 PPP1R16B PPP2R2B PTPRE QKI RBPJ SCD5 SCRG1 SEMA5A SEMA5B SERINC5 SGCD SH3D19 SH3RF3 SHROOM4 SIRT2 SLC2A13 SLC44A1 SMOC1 SOX10 SOX6 SOX8 TCF12 TCF7L2 TMEM108 TMEM132B TMEM163 TNFRSF21 TNK2 TNR TNS3 TRIO UGT8 UST VCAN WIPF1 ZEB2 ZNF365
Column: media-6.xlsx-newly_formed_oligodendrocyte-gene_name
Caption: 5 transcriptional stages of granule cells expressed partially overlapping sets of genes (Fig. 2A, **Table S5**)

Genes (95): ALCAM ANLN APBB2 ARAP2 ATP8A1 BCAS1 C10orf90 CDK18 CLDN11 CLMN CNP COL4A5 CREB5 CTNNA3 DAAM2 DLG1 DLG2 DOCK10 DPYD DST EDIL3 ELMO1 ENPP2 ERBIN FA2H FAM107B FAM13C FMNL2 FRMD4B FRMD5 FRYL FUT8 GAB1 GNG7 GPM6B GSN HHIP HS3ST5 IL1RAPL1 KIF13B LMTK1 LPAR1 MAGI2 MAN2A1 MAP4K4 MAP7 MARCHF1 MBP MOBP MOG MVB12B NPAS3 OSBPL1A PCDH9 PDE4B PDE8A PEX5L PHLPP1 PIP4K2A PLCL1 PLEKHH1 PLP1 POLR2F PPP2R2B PTPRK PXK QKI RASGRF2 RFFL RNF220 SCD5 SECISBP2L SEMA4D SEPTIN7 SGCZ SH3GL3 SHROOM4 SHTN1 SIK3 SLAIN1 SLC24A2 SLC44A1 SPOCK3 ST18 ST6GALNAC3 SYNJ2 TCF12 TF TJP1 TRIM2 TTLL7 UGT8 UNC5C USP54 ZEB2
Column: media-6.xlsx-mature_oligodendrocyte-gene_name
Caption: 5 transcriptional stages of granule cells expressed partially overlapping sets of genes (Fig. 2A, **Table S5**)

Genes (93): ABCA9 ADAM12 ADAMTS12 ARHGAP10 ARHGAP24 ARHGAP29 ARNT2 ATP1A2 BICC1 BMP5 BMP6 BNC2 CEMIP CFH CLU COL11A1 COL18A1 COL1A1 COL1A2 COL3A1 COL4A5 COL6A3 COLEC12 DCN DLG1 EPHA3 EPHA7 EYA1 FBLN1 FBXL7 FLRT2 FN1 FRMD6 FTL GLUL GMDS GRAMD2B ITGA8 ITIH5 KCNK2 LAMA2 LAMA4 LAMB1 LHFPL2 LPAR1 MAMDC2 MAN2A1 MRC2 MTUS1 NCOA1 NID1 NKD1 NOTCH2 OGN PARD3 PARD3B PCCA PCGF5 PDGFRA PDZRN3 PHLDB2 PLCG2 PPFIBP1 PTGDS PTN PTPN13 RANBP3L RBMS3 RBPMS RORA SASH1 SEMA5A SH3D19 SLC13A3 SLC16A12 SLC1A3 SLC6A1 SLC6A12 SLC6A13 SLC6A20 SLC7A11 SNED1 SON SPTBN1 SVIL TAB2 TGFBR3 TIMP3 TJP1 TMEM132C TPM1 VIM YAP1
Column: media-6.xlsx-meningeal_cell-gene_name
Caption: 5 transcriptional stages of granule cells expressed partially overlapping sets of genes (Fig. 2A, **Table S5**)

Genes (96): A2M ABCC4 ABR ADAM28 AFF1 AKAP13 ANKRD44 AOAH APBB1IP ARHGAP22 ARHGAP24 ARHGAP26 ATM ATP8B4 BMP2K BNC2 C3 CHST11 CSF1R CYFIP1 CYRIB DIAPH2 DISC1 DOCK10 DOCK2 DOCK4 DOCK8 ELMO1 ENTPD1 EPB41L2 ETV6 FCHSD2 FGD4 FHIT FMNL3 FRMD4A FYB1 GAB2 HDAC9 IFI16 IL6ST INPP5D ITPR2 KCNQ3 LDLRAD4 LHFPL2 LPAR6 LPCAT2 LRMDA MAF MBNL1 MEF2A MEF2C MERTK MGAT4A P2RY12 PALD1 PELI1 PICALM PLXDC2 PREX1 PTPRC PTPRE PTPRJ QKI RASAL2 RGS1 RNASET2 RTTN RUNX1 SAMSN1 SAT1 SFMBT2 SH3RF3 SLC1A3 SLC4A7 SLC8A1 SLC9A9 SLCO2B1 SMAP2 SORL1 SPP1 SRGAP2 SRGAP2B ST6GAL1 ST6GALNAC3 SYK TBC1D22A TBXAS1 TGFBR2 USP53 ZEB2 ZFHX3 ZFP36L2 ZNF710 ZSWIM6
Column: media-6.xlsx-microglia-gene_name
Caption: 5 transcriptional stages of granule cells expressed partially overlapping sets of genes (Fig. 2A, **Table S5**)

Genes (42): ADAMTS6 AKAP6 BOC CBFA2T2 CCND2 COL21A1 COL25A1 CRYBG3 CYYR1 DACH1 DCC FLRT2 FOXP2 GAB1 GLI2 GLI3 GSE1 HS3ST5 IGFBP5 KCNB2 L3MBTL4 LAMA2 MGP MYO16 NDST3 NEO1 NTN1 PDGFC PDLIM3 PLCH1 PPP2R2C PTPRK RHOBTB3 ROR1 SETBP1 SGCD SLC8B1 SPNS2 SRGAP1 UBASH3B WDR72 ZEB1
Column: media-6.xlsx-immature_granule_module_A-gene_name
Caption: 5 transcriptional stages of granule cells expressed partially overlapping sets of genes (Fig. 2A, **Table S5**)

Genes (95): ATP5F1E BTF3 COX7C EEF1A1 EEF1B2 EEF1G FAU HES6 MGP NACA PFDN5 RACK1 RPL10 RPL10A RPL11 RPL12 RPL13 RPL13A RPL14 RPL15 RPL17 RPL18 RPL18A RPL19 RPL21 RPL22 RPL23 RPL23A RPL24 RPL26 RPL27 RPL27A RPL28 RPL29 RPL3 RPL30 RPL31 RPL32 RPL34 RPL35 RPL35A RPL36 RPL36A RPL37 RPL37A RPL38 RPL39 RPL4 RPL41 RPL5 RPL6 RPL7 RPL7A RPL8 RPL9 RPLP0 RPLP1 RPLP2 RPS10 RPS11 RPS12 RPS13 RPS14 RPS15 RPS15A RPS16 RPS17 RPS18 RPS19 RPS2 RPS20 RPS21 RPS23 RPS24 RPS25 RPS26 RPS27 RPS27A RPS28 RPS29 RPS3 RPS3A RPS4X RPS5 RPS6 RPS7 RPS8 RPS9 RPSA SNRPD2 TMSB10 TOMM7 TPT1 UBA52 UQCRB
Column: media-6.xlsx-immature_granule_module_B-gene_name
Caption: 5 transcriptional stages of granule cells expressed partially overlapping sets of genes (Fig. 2A, **Table S5**)

Genes (90): AFAP1 AKAP6 APP ATP8A1 ATXN1 AUTS2 CACNA2D1 CARMIL1 CBFA2T2 CCSER2 CHRNA7 CNTNAP5 CPNE4 CRACD CRYBG3 CTNND2 CYYR1 DACH1 DPY19L3 EBF1 EBF3 ELAVL2 ENOX1 EPB41L4A EPHB2 EYS FBXL7 FOXP2 FSTL4 GABRB3 GLI2 GLI3 GPC6 GSE1 HS3ST5 HUNK ITGBL1 KALRN KCNC2 KCNQ3 KIRREL1 KLF12 KLF7 LDLRAD4 LRRC7 LURAP1L MAML3 MDFIC MGAT4C MSI2 MYO16 MYO1B NAV2 NDST4 NFIA NFIB NHLH1 NKAIN1 NKAIN3 NRG1 NTN1 PBX3 PCBP3 PDE1C PLPPR1 PTPRD PTPRK PTPRS RARB RASGEF1B RIN2 ROBO2 RYR3 SCARB2 SEMA6A SEMA6D SEPTIN10 SETBP1 SEZ6L SLC24A3 ST6GAL2 STMN2 TCF4 TOX3 TSPAN18 UNC5C ZEB1 ZNF423 ZNF536 ZNF704
Column: media-6.xlsx-immature_granule_module_C-gene_name
Caption: 5 transcriptional stages of granule cells expressed partially overlapping sets of genes (Fig. 2A, **Table S5**)

Genes (96): ACTB ACTG1 ADCYAP1 ADGRG1 BARHL1 BASP1 BCL11A BHLHE22 BSCL2 BTG3 CD24 CD63 CDK2AP1 CHGA CNTN2 CSNK1E CTXN1 CXXC5 DBN1 DCHS1 DCX DDAH2 DPYSL3 DYNLT1 EZR FAM89B GABARAP GAP43 GPC2 GRN H1-10 H3-3A H3-3B HES6 HMGB3 IGFBPL1 INA INSM1 IRF2BP2 JPT1 LGALS3BP LHX1 LPAR2 MAB21L1 MAP1B MARCKS MARCKSL1 MDK MEX3A MGP MLLT11 MYL6 NEUROD1 NGFR NHLH1 NHLH2 NICOL1 PDLIM3 PLK2 PLPPR3 POU3F3 PPP1R14B PPP1R17 PRDX1 PRPH PRR35 PRXL2A PTMA RAMP2 RCOR2 RND3 RPL10 SCARB2 SCRT2 SERTAD4 SH3BGRL3 SOWAHC SOX11 SOX4 SSTR2 STMN1 STMN2 STMN4 TMEFF1 TMSB10 TMSB15A TMSB4X TSPAN4 TUBA1A TUBB TUBB2B TUBB3 TXN UBE2S UNCX VAT1
Column: media-6.xlsx-immature_granule_module_D-gene_name
Caption: 5 transcriptional stages of granule cells expressed partially overlapping sets of genes (Fig. 2A, **Table S5**)

Genes (92): ADAM23 ADAMTSL3 ANKRD7 ANTXR2 APC ARHGAP42 ARL15 AUTS2 BICD1 C11orf87 CACNA2D1 CCSER1 CCSER2 CD24 CELF2 CEP112 CFAP61 CHD7 CNTN5 CNTNAP2 CPEB2 DACH1 DCDC1 DCX DSCAML1 EFNA5 EGFR ENOX1 EPB41L4A ERBB4 EYS FAT4 FNBP1L FRMD4B GABRA2 GPC6 GRIA2 GRIN2B IMPDH1 KCNJ3 KIF1B KLF12 KLHL29 LDLRAD4 LRFN5 LRRC7 LSAMP MAML3 MAP2 MAP6 MDGA1 MGAT4C MME MTSS1 MYO16 NAV3 NDST4 NEDD4L NELL2 NEO1 NFIB NRG1 NTN4 PAX6 PCDH11X PHF20L1 PLCG2 PLPPR1 POU2F1 PPP1R14C PRDM8 PRKCA PRKCB PTPRS ROBO2 SEMA3A SEMA3C SEMA6A SEMA6D SH3GL2 SSTR2 SV2B TAFA5 TCF4 TGFB3 THSD7A UBE2QL1 UBR5 ZBTB20 ZFPM2 ZNF536 ZNF804A
Column: media-6.xlsx-immature_granule_module_E-gene_name
Caption: 5 transcriptional stages of granule cells expressed partially overlapping sets of genes (Fig. 2A, **Table S5**)

Genes (97): ADAMTSL3 ADGRB3 ADGRL3 AFF3 ANK2 ANKS1B ARHGAP42 ARPP21 ATP8A2 AUTS2 CACNA2D3 CADM2 CADPS CELF2 CEP112 CFAP299 CHRM3 CHST9 CNTN5 CNTN6 CNTNAP2 CNTNAP5 CTNNA2 DGKG DLG2 DOK6 EBF1 EDIL3 ESRRG FRMPD4 GABRA2 GALNTL6 GLRA2 GPC6 GRIN2B GUCY1A2 HIVEP3 HS3ST4 KCNB2 KCNC2 KCND2 KCNIP4 KCTD8 KHDRBS2 KLHL29 KLHL5 LRRC4C LRRC7 LRRN1 LRRTM3 MAGI2 MLLT3 MSRA MTSS1 MTUS2 NAV3 NCAM2 NECTIN3 NLGN1 NRG3 NTF3 NTM NTRK3 OPRM1 PAM PARP8 PDE1A PDE1C PDE4D PELI2 PLEKHA5 PRKCA PRKCB PRKD1 PTPRG RALYL RELN RGS7 RYR2 SEMA3C SEMA6D SH3KBP1 SHROOM3 SIPA1L2 SLC44A5 SORT1 TAFA5 THSD7A TMEFF2 TMEM117 TMEM63C TMTC2 TSHZ2 ZFPM2 ZNF521 ZNF804A ZNF804B
Column: media-6.xlsx-immature_granule_module_F-gene_name
Caption: 5 transcriptional stages of granule cells expressed partially overlapping sets of genes (Fig. 2A, **Table S5**)

Paper: PMC9980173
